Paper: PMC12005766 (part 1 of 2)
Gene lists read by software from the paper's tables and supplementary files (Rummagene). Names were converted to human gene symbols, whatever the organism studied; row order is not kept.

Column: ADVS-12-2413120-s002.xlsx-Target_proteins-Unnamed_1
Genes (99): ACP1 ADAM17 ADRA1A ADRA1B ADRA1D AR ATP12A AURKA AXL BCL2 CAPN1 CCR5 CDC25A CDC25B CDC25C CES2 CHEK1 CSF1R CSNK2A1 CSNK2A2 CTSB CTSC CTSD CTSE CTSK CYP19A1 CYP3A4 DDOST DUSP3 F10 F2RL1 FGFR1 FGFR2 FGFR3 FKBP1A FKBP4 FKBP5 FLT3 GHSR GNRHR HCK HSP90AA1 IGF1R ITK KCNH2 KLK3 MAP3K7 MAPK1 MAPK12 MAPK14 MAPK8 MAPK9 MERTK MMP1 MMP13 MMP2 MMP3 MTOR MTTP NAMPT NOS2 NR3C2 P2RY12 PDE2A PDE4B PDE6A PDE6D PDE7A PDPK1 PGA5 PGR PI4KA PIK3CA PIK3CG PPARD PPARG PPP1CC PPP2CA PRKCA PRKCD PRKCE PRKCQ PTGS2 PTPN1 PTPN2 REN S1PR1 S1PR3 SLC33A1 SOAT1 SOAT2 SRC SYK TACR1 TACR3 TTK TTL TYMS TYRO3

Column: ADVS-12-2413120-s002.xlsx-PPI_TOP10-Table_S1_The_Autodock_vina_program_was_used_to_perform_molecular_docking_analysis_between_top_10_proteins_and_squamocin
Genes (10): BCL2 HSP90AA1 MAPK1 MAPK12 MAPK14 MAPK8 MAPK9 PGR PIK3CA SRC

Column: ADVS-12-2413120-s001.xlsx-downregulated_DEGs-Unnamed_6
Genes (2163): AAR2 AARS2 ABCA3 ABCB9 ABCD1 ABHD1 ABHD12B ABHD15 ABHD2 ABHD6 ABR ABRAXAS1 ACACA ACACB ACAD10 ACADM ACADSB ACER2 ACER3 ACKR3 ACOX3 ACP4 ACP5 ACSF3 ACTBL2 ACTRT3 ACVR1B ADAM10 ADAM22 ADAMTS13 ADAMTS15 ADAP2 ADAT1 ADCY1 ADCY3 ADCY5 ADCY9 ADD3 ADGRA2 ADGRA3 ADGRE2 ADGRE5 ADGRL1 ADGRL2 ADM5 ADNP ADO ADORA1 AFAP1 AGBL2 AGFG2 AGGF1 AGO1 AGPAT3 AHCTF1 AHNAK AIF1L AIM2 AIMP2 AK7 AK8 AK9 AKAP1 AKAP12 AKAP3 ALAD ALDH1B1 ALDH3A1 ALDH5A1 ALG1 ALG11 ALG14 ALG5 ALG6 ALG8 ALK ALPK3 ALX4 AMACR AMER1 AMIGO1 AMOTL1 AMOTL2 ANAPC1 ANGEL1 ANK3 ANKEF1 ANKFY1 ANKH ANKHD1-EIF4EBP3 ANKMY1 ANKRD12 ANKRD17 ANKRD18B ANKRD44 ANKRD52 ANKS1A ANKS6 ANTXR1 ANXA9 AP2A2 AP3M1 AP5B1 APBA1 APC APC2 APOBEC3F APOBR APOL1 APOLD1 APPBP2 APPL2 AQP3 AQR ARHGAP35 ARHGAP39 ARHGEF11 ARHGEF17 ARHGEF26 ARHGEF35 ARHGEF37 ARHGEF9 ARID1A ARID3A ARID5B ARL10 ARMC5 ARMCX4 ARPIN ARR3 ARRB1 ARRDC2 ARRDC4 ARSJ ASB13 ASB16 ASF1B ASH1L ASPHD2 ASPM ASPNAT ASRGL1 ASTE1 ATAD2 ATL1 ATOSA ATP10D ATP11A ATP6V0A1 ATP7A ATP8A1 ATP9A ATR ATRIP ATRN ATXN1L ATXN7L3B AVIL B3GALT6 B3GALT9 B3GNT3 B3GNT4 B4GALT5 B4GAT1 BACE1 BAG5 BAHCC1 BAZ1B BBOX1 BBS10 BCDIN3D BCL9 BCOR BCORL1 BDNF BICC1 BICRAL BIVM BLOC1S4 BMP8B BMPR1A BMS1 BOC BOLA1 BPHL BPNT1 BPTF BRCA1 BRCC3 BRD3 BRD3OS BRF1 BRIP1 BRME1 BRWD3 BTBD9 BTRC C11orf16 C12orf43 C14orf119 C17orf100 C19orf12 C19orf44 C19orf47 C1GALT1C1 C1QTNF1 C1QTNF6 C1RL C1orf198 C1orf226 C1orf74 C21orf58 C21orf91 C22orf23 C2CD3 C2CD4D C4B C5 C5orf63 C6orf120 C6orf132 C6orf163 C6orf47 C6orf89 C7orf25 C8orf58 CA11 CA14 CABLES1 CACHD1 CACNB3 CALCOCO1 CALCRL CAMK1D CAMK2A CAMSAP1 CAMSAP3 CAND1 CANT1 CAPN15 CARD6 CARD9 CARF CARMIL1 CARNS1 CASK CASKIN1 CASKIN2 CASP10 CASP2 CASP6 CASP8 CASP8AP2 CASZ1 CBX5 CBX6 CBX7 CCDC120 CCDC125 CCDC127 CCDC134 CCDC136 CCDC137 CCDC138 CCDC142 CCDC146 CCDC18 CCDC183 CCDC191 CCDC194 CCDC51 CCDC57 CCDC69 CCDC71 CCDC71L CCDC77 CCDC86 CCDC87 CCDC97 CCDC9B CCER2 CCL2 CCL28 CCN1 CCN2 CCND1 CCNI2 CCNYL1 CD34 CD74 CD99L2 CDAN1 CDC25A CDC42BPG CDC42EP4 CDC45 CDC7 CDCA4 CDH4 CDHR2 CDK12 CDK13 CDKL1 CDNF CDON CDS2 CEBPZ CELSR2 CEMIP CEMIP2 CENPB CENPF CEP104 CEP126 CEP162 CEP192 CEP295 CEP41 CEP68 CEP72 CERK CES2 CFAP157 CFAP263 CFAP43 CFAP44 CHAF1A CHAF1B CHAMP1 CHD6 CHD7 CHD8 CHD9 CHDH CHMP6 CHPF2 CHRNA5 CHRNB2 CHRNG CHST12 CHST14 CHST15 CHST2 CHST3 CHTF8 CIITA CIP2A CIPC CKMT2 CLBA1 CLCN4 CLEC16A CLEC2D CLP1 CLSPN CLTCL1 CMTM1 CNN2 CNNM3 CNOT10 CNOT11 CNTF COA5 COA7 COBL COG2 COG8 COL11A2 COQ8A CORO2A COX7A1 CPLANE2 CPM CPS1 CPSF3 CPSF6 CPT2 CPTP CREBBP CRNKL1 CROT CRTC1 CRTC3 CRYBG1 CRYBG3 CSGALNACT1 CSK CSNK1D CSNK1G1 CSPP1 CSTF2T CTDSP1 CTDSP2 CTNS CTPS2 CTR9 CTSO CUL1 CXXC4 CXXC5 CYB561A3 CYB561D1 CYB5D2 CYB5R1 CYB5R5 CYBRD1 CYP1B1 CYP24A1 CYP2R1 CYP2U1 CYP4V2 CYREN DAB2IP DAG1 DAGLA DARS2 DBNDD1 DBNL DBR1 DBT DCAF6 DCDC2B DCLRE1A DCLRE1C DCP1B DCST1 DCTN1 DCTN5 DCUN1D2 DDR1 DDX1 DDX23 DDX28 DDX46 DDX52 DENND11 DENND2B DENND4A DFFA DFFB DGCR2 DGCR8 DHCR24 DHFR DHFR2 DHODH DHRS13 DHRS7B DHTKD1 DHX32 DHX33 DHX37 DHX40 DHX9 DIAPH1 DIDO1 DIO2 DIP2C DIS3L DISC1 DISP1 DIXDC1 DKK1 DLG1 DLX3 DLX4 DMAC2L DMXL1 DNAAF10 DNAAF5 DNAAF9 DNAH1 DNAH6 DNAI4 DNAJC11 DNAJC13 DNAJC14 DNAJC16 DNAJC28 DNAJC30 DNAJC5 DNASE1 DNMT3A DOC2A DOCK1 DOCK7 DOCK9 DOLK DPF1 DRAM1 DRC3 DROSHA DSG2 DTL DTX3L DTX4 DUOX2 DUSP18 DUSP4 DYNC1H1 DYNC2H1 DYNC2I1 DYNLL2 DYRK1B DZANK1 DZIP3 E2F2 E2F8 EDDM13 EDN1 EDRF1 EEF2K EEF2KMT EFL1 EFNB2 EFS EFTUD2 EGFR EGLN1 EGLN3 EGR1 EGR4 EHD3 EHHADH EID1 EID2 EIF3A EIF5 EIF5B ELAC1 ELAC2 ELF2 ELFN2 ELOVL3 ELOVL6 ELP6 EMILIN1 EMP2 EN1 ENC1 ENDOD1 ENOSF1 ENTPD5 EP300 EPB41L1 EPB41L4A EPHB2 EPHB4 EPHB6 EPHX1 EPHX3 EPHX4 EPM2AIP1 EPN2 EPOP EPPK1 ERBB2 ERBB3 ERC1 ERCC4 ERCC6 ERCC6L ERCC6L2 ERF ERMAP ERVK3-1 ERVMER34-1 ERVW-1 ESR2 ESRP2 ESYT2 ETAA1 ETV7 EXO1 EXO5 EXOC7 EXOSC2 EXTL3 F2R FADD FADS2 FAHD1 FAM111B FAM120B FAM120C FAM131B FAM13A FAM168A FAM184A FAM186B FAM20C FAM227A FAM234B FAM32A FAM53C FAM78A FAM86B1 FAM86B2 FANCD2 FANCF FANCI FANCL FARP2 FASTKD5 FAT1 FAT2 FAT4 FAXC FBXL14 FBXL18 FBXL19 FBXL20 FBXL8 FBXO25 FBXO34 FBXO38 FBXO41 FBXO9 FBXW8 FCGBP FECH FEN1 FERMT3 FES FGFR3 FIRRM FITM2 FJX1 FKBP5 FKBPL FKRP FMN1 FMO5 FOS FOXD2 FOXE1 FOXK1 FOXL2 FOXL2NB FOXN3 FOXO3B FOXP3 FOXRED2 FRAT1 FRAT2 FRK FRMD3 FRMD8 FSCN2 FSIP2 FTSJ3 FURIN FUS FUT2 FUT4 FYCO1 FZD1 FZD2 FZD7 GABRE GALNT11 GALNT2 GAREM2 GAS1 GATD1 GATM GBA1 GBP4 GBP6 GCC1 GDF11 GDPGP1 GEMIN4 GEMIN5 GEMIN6 GEN1 GFI1 GFOD2 GGACT GGN GIGYF1 GIGYF2 GINS3 GINS4 GIT2 GJA3 GLB1L GLI3 GLTPD2 GLUL GLYR1 GNA11 GNAO1 GNAZ GNE GNL3L GOPC GORASP1 GPALPP1 GPATCH4 GPATCH8 GPLD1 GPM6A GPM6B GPR153 GPR155 GPR156 GPR157 GPR161 GPR39 GPR75 GPRASP2 GPRASP3 GPRC5A GPRIN1 GPRIN2 GPT GPX3 GRAMD1B GRAMD4 GRK3 GRWD1 GTF3C1 GTF3C2 GTF3C4 GUCD1 GVQW3 GYS1 H2AC11 H2AX H2BC15 H3C6 H4C16 H4C8 H6PD HACD3 HAL HASPIN HCAR3 HDAC4 HDHD3 HEATR1 HEATR3 HEATR5B HECTD3 HEG1 HELLS HELQ HELZ2 HENMT1 HERC1 HERC2 HERPUD2 HES2 HEXIM1 HEXIM2 HFE HGH1 HIC1 HIF1AN HIPK2 HIVEP1 HLA-DMB HLA-DQA1 HLCS HLTF HMCN1 HNRNPAB HNRNPM HOXA13 HOXA6 HOXA7 HOXB13 HOXB4 HOXC4 HPDL HPS6 HR HRH1 HS6ST1 HSD17B1 HSPA12A HSPA1L HSPA2 HSPA4 HTATSF1 HTRA2 HYAL1 IBA57 ICE1 ICMT ICOSLG ID1 IDO1 IFI44L IFIT3 IFIT5 IFITM5 IFNAR1 IFNE IFNGR1 IFT172 IFT54 IFT56 IFT70A IFT70B IFT80 IFT81 IGF1R IGF2BP1 IGF2BP3 IGF2R IGSF10 IGSF3 IGSF9 IKBKE IKZF2 IKZF3 IL17RA IL17RD IL1R1 IL3RA IL4R IMP3 IMPA2 INAVA INCA1 INKA1 INO80 INPP5B INPP5J INSR INTS5 INTS7 INTS8 INTS9 IP6K1 IPO13 IPO9 IQANK1 IQCC IQCE IQCH IQCN IQGAP2 IQSEC1 IRAK1BP1 IRAK3 IREB2 IRF2BP1 IRS1 ISG20L2 ITIH6 ITPKB ITPR2 ITPRIPL2 JAGN1 JARID2 JMJD4 JPH2 JPH3 JRKL KANK2 KANSL1 KAT14 KATNAL2 KATNIP KBTBD4 KBTBD7 KCNA7 KCNAB3 KCNH3 KCNIP2 KCNJ10 KCNJ15 KCNJ2 KCNK2 KCNMB3 KCTD1 KCTD11 KCTD2 KCTD20 KCTD21 KDM2A KDM3B KDM4B KDM5A KDM8 KHDC1 KHNYN KIAA0040 KIAA0232 KIAA0586 KIAA1217 KIAA1549 KIAA1614 KIAA1755 KICS2 KIDINS220 KIF11 KIF13B KIF16B KIF18B KIF1C KIF24 KIF3B KIF4A KIFBP KIRREL1 KITLG KLHL13 KLHL18 KLHL22 KLHL26 KLHL27 KLHL9 KLLN KMT2A KMT2B KMT2D KMT2E KNOP1 KRABD2 KRI1 KRT80 KRT86 L3MBTL2 L3MBTL3 LANCL2 LAPTM5 LARP1 LARP4B LARS2 LASP1NB LBHD1 LCMT2 LDHAL6A LDHC LDLRAD3 LDLRAP1 LENG9 LGALS2 LHX4 LIPT2 LMAN2L LMF1 LMLN LMNB2 LMTK1 LMX1B LOC102723996 LOC102724023 LOC102724159 LOC112694756 LOC122526780 LOC124902694 LOC400499 LOXL3 LOXL4 LPCAT3 LRFN1 LRFN3 LRG1 LRGUK LRIG3 LRP2 LRP4 LRRC14 LRRC20 LRRC3 LRRC51 LRRC56 LRRC8D LRRC8E LRRK1 LRRK2 LRRN2 LSG1 LTBP1 LTO1 LUZP1 LYPD5 LYSMD4 MAEA MAGEF1 MAGI2 MAML3 MAN1C1 MANEAL MANSC1 MAP1A MAP2K6 MAP3K1 MAP3K14 MAPK7 MAPRE2 MARCHF8 MARK2 MARS2 MARVELD3 MASP2 MAST3 MAT2A MAVS MBLAC2 MBP MBTD1 MBTPS1 MCAM MCAT MCIDAS MCL1 MCM10 MCM2 MCM3 MCM3AP MCM4 MCM6 MCM7 MCM9 MDN1 MECOM MED1 MED18 MED22 MED29 MEGF8 MEGF9 MEIS2 MEPCE MEST METAP1D METTL16 METTL18 METTL8 MEX3A MFAP1 MFAP3 MFAP4 MFN1 MGA MGAT2 MGAT5 MGME1 MIEF1 MIEF2 MINDY1 MIOS MIPEP MKI67 MKKS MLH3 MLLT1 MLLT11 MLXIP MLYCD MMACHC MMP15 MOB3A MOCS3 MON1A MORC2 MORN1 MPHOSPH8 MPP2 MR1 MRAS MRM1 MRM2 MRM3 MRPL15 MRPL53 MRPS17 MRPS18C MRTFA MRTFB MSH2 MSH6 MSRB1 MTARC1 MTBP MTCL1 MTCL2 MTERF2 MTERF4 MTFMT MTHFD1 MTHFR MTMR1 MTNAP1 MTRES1 MTREX MTRFR MTUS1 MUC16 MUC6 MUL1 MVB12B MX1 MX2 MYB MYBPHL MYCBP2 MYD88 MYH10 MYH11 MYL5 MYLK4 MYO10 MYO1E MYO1F MYO9A MYOM1 MYORG MYOT MYRF NAA40 NAA60 NABP1 NACC1 NACC2 NADK NAE1 NANOS1 NATD1 NBPF3 NCAPD2 NCAPG NCBP1 NCBP3 NCOA1 NCOA5 NCOA7 NCR3LG1 NDST1 NECTIN1 NEIL1 NEK8 NEK9 NELL2 NEMF NEO1 NES NFAT5 NFATC2IP NFATC3 NFE2 NFX1 NHLH1 NHLRC1 NHSL2 NIF3L1 NIPAL2 NIPAL3 NKAPD1 NKD1 NLGN2 NLRX1 NMNAT1 NNT NOL11 NOL9 NOLC1 NOP14 NOP56 NOP9 NOTCH3 NPAT NPL NPR3 NR5A2 NRDE2 NREP NRIP1 NRSN2 NSD1 NT5DC2 NTN3 NTN4 NTN5 NTNG2 NUAK1 NUCLEOLIN NUDCD3 NUP133 NUP155 NUP160 NUP210 NUP214 NUP42 NUP62 NUP88 NUP98 NUTM2A NUTM2D OAS2 OAS3 OBSCN OBSL1 OGFOD1 OGG1 OLFML2B OMA1 OPA3 OPLAH OPRL1 ORAI2 OSGEPL1 OTUB2 OXSM P2RX6 P3H2 PABIR1 PAFAH2 PAIP2B PALB2 PALS2 PAPLN PAQR4 PAQR8 PARP1 PARP4 PARP8 PARP9 PARS2 PASK PATZ1 PAX8 PAXIP1 PBX1 PCDH12 PCDHB11 PCDHB13 PCDHGB2 PCDHGB7 PCDHGC3 PCM1 PCMTD2 PCNT PCYOX1 PCYOX1L PDCD11 PDE11A PDF PDK2 PDK3 PDPK1 PDPR PDZD2 PEAK1 PEAK3 PECAM1 PELI3 PEX1 PEX11A PEX26 PEX3 PEX6 PFAS PFKFB3 PGBD2 PGBD4 PGLYRP1 PGPEP1 PHAF1 PHF12 PHF14 PHF20 PHF23 PHLDB1 PHLPP1 PHOSPHO2 PIGM PIGO PIGV PIH1D2 PIK3AP1 PIK3CD PIK3R4 PILRA PILRB PIP4K2B PIP5K1C PITPNA PITX3 PKD2 PKDREJ PLA2R1 PLAC9 PLAGL2 PLCL1 PLCL2 PLCXD1 PLD1 PLEKHA2 PLEKHA6 PLEKHA7 PLEKHG2 PLEKHG4 PLEKHM3 PLIN3 PLIN4 PLK2 PLOD2 PLPP6 PLSCR4 PLXDC1 PLXNA1 PLXND1 PMS1 PMS2 POFUT1 POFUT4 POGK POGLUT1 POLA1 POLD3 POLE POLH POLI POLM POLR1A POLR1B POLR1G POLR2A POLR2D POLR2J3 POLR3A POLR3B POLR3C POLR3H POM121 POM121C POMK POMT2 POP1 POPDC1 PPARA PPARGC1B PPL PPP1R10 PPP1R12B PPP1R13B PPP1R3B PPP1R3D PPP1R3F PPP1R3G PPP6R3 PRDM11 PRDM2 PRICKLE2 PRIM1 PRKAB1 PRKAR2B PRKDC PRMT6 PRMT7 PROB1 PRORP PROSER3 PRPF4 PRR14L PRR3 PRR5L PRRG4 PRRT2 PRRT3 PRSS27 PRXL2A PRXL2B PSD4 PSEN1 PSEN2 PSKH1 PSME3 PSPC1 PSPN PTCD2 PTCH1 PTDSS1 PTGFRN PTGR3 PTPN13 PTPN14 PTPN21 PTPRB PTPRU PUDP PURB PUS7 PXMP4 PYCR3 PYGM PYGO2 QRICH2 RAB11FIP3 RAB15 RAB35 RAB36 RAB40B RAB42 RABGAP1 RABL2A RABL2B RAD50 RAD51D RAG1 RALGAPA2 RANBP10 RANBP6 RAPGEF2 RAPGEF5 RAPGEFL1 RARRES1 RARRES2 RASSF6 RBAK RBBP4 RBBP9 RBFOX2 RBL1 RBM12B RBM15B RBM20 RBM23 RBM45 RBP2 RCC2 RDH10 RDH13 RECQL5 RERE RETREG3 REXO4 RFT1 RFWD3 RFX5 RFXAP RGL1 RGL4 RGP1 RHBDF2 RHD RHOBTB1 RHOBTB2 RHPN2 RIBC2 RIC8A RIC8B RIMBP3 RIN2 RIOX1 RIPK1 RIPK4 RMDN2 RMND5B RNF121 RNF122 RNF125 RNF157 RNF169 RNF170 RNF207 RNF213 RNF24 RNF26 RNF32 RNF40 RNPC3 RORB RP1L1 RPA1 RPL7L1 RPRD2 RPS6KA5 RPUSD2 RRAGB RRP1B RRS1 RSPH1 RTF1 RTL10 RTL5 RTL6 RTN4IP1 RTN4RL1 RTP4 RUNDC1 RXRA S100A8 S100A9 S1PR3 S1PR5 SAA2 SACK1A SACK1H SALL2 SAMD15 SAMD9 SAMD9L SAMHD1 SAP130 SARM1 SASH1 SBK1 SCAMP4 SCARA3 SCN4B SCNN1A SCO1 SCUBE3 SCYL3 SDC3 SECTM1 SELENBP1 SELENON SELENOP SEMA4C SEMA4D SEMA4G SENP8 SEPHS2 SEPTIN3 SEPTIN6 SERHL2 SERPINB3 SERPINB4 SERPINF1 SERTAD4 SETD1A SETD1B SETMAR SETX SEZ6 SF3B3 SF3B4 SFPQ SFRP1 SFXN2 SFXN5 SGK1 SH3BP5L SH3PXD2B SH3TC2 SHC3 SHF SHISA2 SHMT1 SHOC1 SHPRH SHROOM3 SIK2 SIMC1 SIN3A SIPA1L3 SIRT3 SIRT4 SIX2 SIX5 SKI SKOR1 SKP2 SLC12A6 SLC12A7 SLC12A9 SLC16A13 SLC19A1 SLC1A3 SLC22A23 SLC24A1 SLC25A13 SLC25A18 SLC25A19 SLC25A23 SLC25A42 SLC25A45 SLC26A1 SLC27A2 SLC27A3 SLC27A4 SLC29A3 SLC2A11 SLC2A12 SLC30A4 SLC34A3 SLC35A4 SLC35B4 SLC35C1 SLC35E3 SLC35F6 SLC35G6 SLC36A1 SLC37A1 SLC38A10 SLC38A7 SLC38A9 SLC39A1 SLC39A11 SLC39A8 SLC43A3 SLC44A3 SLC45A3 SLC45A4 SLC4A2 SLC52A3 SLC5A6 SLC60A2 SLC61A1 SLC6A11 SLC7A1 SLC7A6 SLC9A3 SLC9A8 SLC9D1 SLFN12L SLFN5 SLFNL1 SLITRK6 SMAD6 SMAP2 SMARCA1 SMARCC1 SMC1A SMC1B SMC3 SMCHD1 SMCR8 SMG6 SMG8 SMIM10L2A SMIM5 SMUG1 SNAI3 SNAPC4 SNCAIP SNN SNPH SNX1 SNX19 SNX29 SNX30 SNX4 SOCS7 SOS1 SOS2 SOX10 SOX12 SOX18 SOX4 SOX7 SPACA6 SPATA24 SPATA25 SPATA2L SPATA31H1 SPEN SPHK2 SPIRE2 SPMIP1 SPMIP4 SPR SPRN SPRTN SPRYD4 SPTAN1 SPTB SPTBN5 SPTLC3 SRCAP SRCIN1 SRR SRRD SRSF10 SRSF3 SSBP3 SSC4D SSC5D SSH1 ST3GAL1 ST3GAL2 ST3GAL5 ST6GALNAC2 STAG3 STARD13 STARD7 STARD9 STAT6 STEAP3 STEAP4 STKLD1 STOX1 STPG3 STS STXBP5L SUFU SUGP1 SULF2 SULT1A2 SUOX SUPT16H SUPT6H SURF6 SUSD6 SVIL SWSAP1 SYNE2 SYNM SYNPO SYNRG SYT12 SYT15 SYT15B SYT2 SYTL2 TAB1 TADA2A TAF15 TAF2 TANGO6 TAOK2 TARBP1 TAS1R3 TBC1D10C TBC1D13 TBC1D16 TBC1D4 TBCC TBCCD1 TBL1X TBL2 TCAF2 TCEANC2 TCF19 TCFL5 TCTA TCTN1 TCTN2 TEAD2 TEAD4 TECPR2 TEFM TEKTIP1 TENM3 TEPSIN TERF2 TET2 TEX2 TEX22 TEX261 TEX264 TFCP2 TFDP2 TFIP11 TGFB2 TGFB3 TGFBRAP1 TGIF2 TGS1 THADA THAP11 THAP7 THEM4 THEM5 THEM6 THRAP3 THRB THTPA TIAM1 TIGD2 TIGD5 TIRAP TJP3 TK2 TLCD2 TLL1 TLN2 TLR3 TM7SF3 TM9SF2 TMC5 TMCO6 TMEM102 TMEM115 TMEM127 TMEM131L TMEM140 TMEM170B TMEM171 TMEM177 TMEM185B TMEM186 TMEM187 TMEM201 TMEM203 TMEM229B TMEM250 TMEM255A TMEM266 TMEM37 TMEM38A TMEM67 TMEM79 TMEM80 TMEM86A TMEM97 TMOD2 TMPRSS9 TMT1A TMT1B TMTC4 TNFRSF10A TNFRSF10D TNFRSF11A TNFSF10 TNFSF13 TNIP3 TNK1 TNK2 TNRC6B TNS1 TNS3 TNS4 TOB2 TOE1 TOM1L2 TOMM40L TONSL TOP3A TOPORS TOR1A TOR1B TP53 TP53INP1 TP73 TPCN2 TPR TPRG1 TRAM2 TRANK1 TRERF1 TRIB2 TRIM14 TRIM17 TRIM2 TRIM21 TRIM26 TRIM27 TRIM32 TRIM44 TRIM46 TRIM56 TRIM62 TRIM66 TRIP11 TRMT10C TRMT2B TRMT44 TRMT5 TRMT61B TSEN2 TSGA10 TSHZ1 TSHZ2 TSKU TSNAXIP1 TSPYL1 TSPYL4 TSSK4 TSSK6 TST TSTD2 TTC12 TTC13 TTC21B TTC34 TTI1 TTLL11 TTLL12 TTN TTPA TTPAL TTYH3 TUBA3D TUBA4A TUBA8 TUBB1 TUBB4B TUBD1 TWNK TXK TXNDC16 TXNIP TYSND1 TYW1 TYW2 UBAP1L UBE3B UBE3C UBIAD1 UBN1 UBR5 UBR7 UBXN7 UCK2 UCP3 UFSP1 UGT3A2 UHRF1 ULK2 UMPS UNC119B UNG UPF1 UPK3B URB2 USF3 USH1G USP22 USP27X USP28 USP32 USP33 USP34 USP37 USP42 USP8 UTP14A UTP20 UTP3 UTP4 VANGL1 VANGL2 VASH1 VAV3 VDR VIRMA VMAC VPS13B VPS13C VPS18 VPS37B VPS41 VSIG10 VWA5A WAPL WAS WASHC5 WBP1L WBP2NL WDCP WDHD1 WDR12 WDR3 WDR31 WDR4 WDR5B WDR76 WDR81 WDR82 WDR88 WLS WNT2B WNT5A XPC XPO5 XPR1 XRCC2 XRN2 XXYLT1 XYLB YLPM1 ZBED1 ZBED3 ZBED4 ZBED8 ZBED8L ZBTB12 ZBTB24 ZBTB39 ZBTB4 ZBTB42 ZBTB45 ZBTB47 ZC3H10 ZC3H12D ZC3H13 ZC3H4 ZC3H8 ZC3HAV1L ZCCHC3 ZDHHC14 ZDHHC5 ZFHX2 ZFP41 ZFP62 ZFP69 ZFP90 ZFTA ZHX3 ZKSCAN1 ZKSCAN2 ZKSCAN3 ZKSCAN4 ZKSCAN5 ZMYM1 ZMYM4 ZMYND10 ZMYND8 ZNF106 ZNF112 ZNF12 ZNF132 ZNF141 ZNF142 ZNF154 ZNF155 ZNF16 ZNF169 ZNF17 ZNF174 ZNF175 ZNF180 ZNF181 ZNF189 ZNF19 ZNF200 ZNF202 ZNF211 ZNF213 ZNF214 ZNF221 ZNF225 ZNF232 ZNF233 ZNF234 ZNF239 ZNF250 ZNF264 ZNF268 ZNF275 ZNF283 ZNF292 ZNF3 ZNF302 ZNF311 ZNF317 ZNF318 ZNF319 ZNF322 ZNF324 ZNF324B ZNF335 ZNF337 ZNF33B ZNF34 ZNF346 ZNF362 ZNF37A ZNF395 ZNF396 ZNF398 ZNF407 ZNF408 ZNF41 ZNF416 ZNF417 ZNF426 ZNF440 ZNF445 ZNF446 ZNF45 ZNF467 ZNF469 ZNF48 ZNF485 ZNF488 ZNF497 ZNF500 ZNF503 ZNF507 ZNF510 ZNF512B ZNF514 ZNF517 ZNF519 ZNF526 ZNF530 ZNF543 ZNF546 ZNF551 ZNF552 ZNF557 ZNF562 ZNF572 ZNF574 ZNF584 ZNF587 ZNF587B ZNF594 ZNF599 ZNF605 ZNF618 ZNF619 ZNF623 ZNF629 ZNF641 ZNF646 ZNF654 ZNF655 ZNF658 ZNF669 ZNF671 ZNF687 ZNF689 ZNF691 ZNF696 ZNF699 ZNF7 ZNF70 ZNF704 ZNF713 ZNF74 ZNF740 ZNF747 ZNF75A ZNF75D ZNF764 ZNF774 ZNF776 ZNF778 ZNF780A ZNF780B ZNF782 ZNF783 ZNF784 ZNF786 ZNF789 ZNF79 ZNF791 ZNF792 ZNF8 ZNF805 ZNF821 ZNF837 ZNF839 ZNF84 ZNF845 ZNF846 ZNF862 ZNF891 ZNFX1 ZSCAN2 ZSCAN20 ZSCAN21 ZSCAN22 ZSCAN25 ZSCAN29 ZSCAN31 ZSWIM1 ZSWIM3 ZSWIM4 ZSWIM5 ZSWIM9

Column: ADVS-12-2413120-s001.xlsx-downregulated_DEGs-Unnamed_7
Genes (2169): AAR2 AARS2 ABCA3 ABCB9 ABCD1 ABHD1 ABHD12B ABHD15 ABHD2 ABHD6 ABR ABRAXAS1 ACACA ACACB ACAD10 ACADM ACADSB ACER2 ACER3 ACKR3 ACOX3 ACP4 ACP5 ACSF3 ACTBL2 ACTL10 ACTRT3 ACVR1B ADAM10 ADAM22 ADAMTS13 ADAMTS15 ADAP2 ADAT1 ADCY1 ADCY3 ADCY5 ADCY9 ADD3 ADGRA2 ADGRA3 ADGRE2 ADGRE5 ADGRL1 ADGRL2 ADM5 ADNP ADO ADORA1 AFAP1 AGBL2 AGFG2 AGGF1 AGO1 AGPAT3 AHCTF1 AHNAK AIF1L AIM2 AIMP2 AK7 AK8 AK9 AKAP1 AKAP12 AKAP3 ALAD ALDH1B1 ALDH3A1 ALDH5A1 ALG1 ALG11 ALG14 ALG5 ALG6 ALG8 ALK ALPK3 ALX4 AMACR AMER1 AMIGO1 AMOTL1 AMOTL2 ANAPC1 ANGEL1 ANK3 ANKEF1 ANKFY1 ANKH ANKHD1-EIF4EBP3 ANKMY1 ANKRD12 ANKRD17 ANKRD18B ANKRD44 ANKRD52 ANKS1A ANKS6 ANTXR1 ANXA9 AP2A2 AP3M1 AP5B1 APBA1 APC APC2 APOBEC3F APOBR APOL1 APOLD1 APPBP2 APPL2 AQP3 AQR ARHGAP35 ARHGAP39 ARHGEF11 ARHGEF17 ARHGEF26 ARHGEF35 ARHGEF37 ARHGEF9 ARID1A ARID3A ARID5B ARL10 ARMC5 ARMCX4 ARPIN ARR3 ARRB1 ARRDC2 ARRDC4 ARSJ ASB13 ASB16 ASF1B ASH1L ASPHD2 ASPM ASPNAT ASRGL1 ASTE1 ATAD2 ATL1 ATOSA ATP10D ATP11A ATP6V0A1 ATP7A ATP8A1 ATP9A ATR ATRIP ATRN ATXN1L ATXN7L3B AVIL B3GALT6 B3GALT9 B3GNT3 B3GNT4 B4GALT5 B4GAT1 BACE1 BAG5 BAHCC1 BAZ1B BBOX1 BBS10 BCDIN3D BCL9 BCOR BCORL1 BDNF BICC1 BICRAL BIVM BLOC1S4 BMP8B BMPR1A BMS1 BOC BOLA1 BPHL BPNT1 BPTF BRCA1 BRCC3 BRD3 BRD3OS BRF1 BRIP1 BRME1 BRWD3 BTBD9 BTRC C11orf16 C12orf43 C14orf119 C17orf100 C19orf12 C19orf44 C19orf47 C1GALT1C1 C1QTNF1 C1QTNF6 C1RL C1orf198 C1orf226 C1orf74 C21orf58 C21orf91 C22orf23 C2CD3 C2CD4D C4B C5 C5orf63 C6orf120 C6orf132 C6orf163 C6orf47 C6orf89 C7orf25 C8orf58 CA11 CA14 CABLES1 CACHD1 CACNB3 CALCOCO1 CALCRL CAMK1D CAMK2A CAMSAP1 CAMSAP3 CAND1 CANT1 CAPN15 CARD6 CARD9 CARF CARMIL1 CARNS1 CASK CASKIN1 CASKIN2 CASP10 CASP2 CASP6 CASP8 CASP8AP2 CASZ1 CBX5 CBX6 CBX7 CCDC120 CCDC125 CCDC127 CCDC134 CCDC136 CCDC137 CCDC138 CCDC142 CCDC146 CCDC18 CCDC183 CCDC191 CCDC194 CCDC39 CCDC51 CCDC57 CCDC69 CCDC71 CCDC71L CCDC77 CCDC86 CCDC87 CCDC97 CCDC9B CCER2 CCL2 CCL28 CCN1 CCN2 CCND1 CCNI2 CCNYL1 CD34 CD74 CD99L2 CDAN1 CDC25A CDC42BPG CDC42EP4 CDC45 CDC7 CDCA4 CDH4 CDHR2 CDK12 CDK13 CDKL1 CDNF CDON CDS2 CEBPZ CELSR2 CEMIP CEMIP2 CENPB CENPF CEP104 CEP126 CEP162 CEP192 CEP295 CEP41 CEP68 CEP72 CERK CES2 CFAP157 CFAP263 CFAP43 CFAP44 CHAF1A CHAF1B CHAMP1 CHD6 CHD7 CHD8 CHD9 CHDH CHMP6 CHPF2 CHRNA5 CHRNB2 CHRNG CHST12 CHST14 CHST15 CHST2 CHST3 CHTF8 CIITA CIP2A CIPC CKMT2 CLBA1 CLCN4 CLEC16A CLEC2D CLP1 CLSPN CLTCL1 CMTM1 CNN2 CNNM3 CNOT10 CNOT11 CNTF COA5 COA7 COBL COG2 COG8 COL11A2 COQ8A CORO2A COX7A1 CPLANE2 CPM CPS1 CPSF3 CPSF6 CPT2 CPTP CREBBP CRNKL1 CROT CRTC1 CRTC3 CRYBG1 CRYBG3 CSGALNACT1 CSK CSNK1D CSNK1G1 CSPP1 CSTF2T CTDSP1 CTDSP2 CTNS CTPS2 CTR9 CTSO CUL1 CXXC4 CXXC5 CYB561A3 CYB561D1 CYB5D2 CYB5R1 CYB5R5 CYBRD1 CYP1B1 CYP24A1 CYP2R1 CYP2U1 CYP4V2 CYREN DAB2IP DAG1 DAGLA DARS2 DBNDD1 DBNL DBR1 DBT DCAF6 DCDC2B DCLRE1A DCLRE1C DCP1B DCST1 DCTN1 DCTN5 DCUN1D2 DDR1 DDX1 DDX23 DDX28 DDX46 DDX52 DENND11 DENND2B DENND4A DFFA DFFB DGCR2 DGCR8 DHCR24 DHFR DHFR2 DHODH DHRS13 DHRS7B DHTKD1 DHX32 DHX33 DHX37 DHX40 DHX9 DIAPH1 DIDO1 DIO2 DIP2C DIS3L DISC1 DISP1 DIXDC1 DKK1 DLG1 DLX3 DLX4 DMAC2L DMXL1 DNAAF10 DNAAF5 DNAAF9 DNAH1 DNAH6 DNAI4 DNAJC11 DNAJC13 DNAJC14 DNAJC16 DNAJC28 DNAJC30 DNAJC5 DNASE1 DNMT3A DOC2A DOCK1 DOCK7 DOCK9 DOLK DPF1 DRAM1 DRC3 DROSHA DSG2 DTL DTX3L DTX4 DUOX2 DUSP18 DUSP4 DYNC1H1 DYNC2H1 DYNC2I1 DYNLL2 DYRK1B DZANK1 DZIP3 E2F2 E2F8 EDDM13 EDN1 EDRF1 EEF2K EEF2KMT EFL1 EFNB2 EFS EFTUD2 EGFR EGLN1 EGLN3 EGR1 EGR4 EHD3 EHHADH EID1 EID2 EIF3A EIF5 EIF5B ELAC1 ELAC2 ELF2 ELFN2 ELOVL3 ELOVL6 ELP6 EMILIN1 EMP2 EN1 ENC1 ENDOD1 ENOSF1 ENTPD5 EP300 EPB41L1 EPB41L4A EPHB2 EPHB4 EPHB6 EPHX1 EPHX3 EPHX4 EPM2AIP1 EPN2 EPOP EPPK1 ERBB2 ERBB3 ERC1 ERCC4 ERCC6 ERCC6L ERCC6L2 ERF ERMAP ERVK3-1 ERVMER34-1 ERVW-1 ESR2 ESRP2 ESYT2 ETAA1 ETV7 EXO1 EXO5 EXOC7 EXOSC2 EXTL3 F2R FADD FADS2 FAHD1 FAM111B FAM120B FAM120C FAM131B FAM13A FAM168A FAM184A FAM186B FAM20C FAM227A FAM234B FAM32A FAM53C FAM78A FAM86B1 FAM86B2 FANCD2 FANCF FANCI FANCL FARP2 FASTKD5 FAT1 FAT2 FAT4 FAXC FBXL14 FBXL18 FBXL19 FBXL20 FBXL8 FBXO25 FBXO34 FBXO38 FBXO41 FBXO9 FBXW8 FCGBP FECH FEN1 FERMT3 FES FGFR3 FIRRM FITM2 FJX1 FKBP5 FKBPL FKRP FMN1 FMO5 FOS FOXD2 FOXE1 FOXK1 FOXL2 FOXL2NB FOXN3 FOXO3B FOXP3 FOXRED2 FRAT1 FRAT2 FRK FRMD3 FRMD8 FSCN2 FSIP2 FTSJ3 FURIN FUS FUT2 FUT4 FYCO1 FZD1 FZD2 FZD7 GABRE GALNT11 GALNT2 GAREM2 GAS1 GATD1 GATM GBA1 GBP4 GBP6 GCC1 GDF11 GDPGP1 GEMIN4 GEMIN5 GEMIN6 GEN1 GFI1 GFOD2 GGACT GGN GIGYF1 GIGYF2 GINS3 GINS4 GIT2 GJA3 GLB1L GLI3 GLTPD2 GLUL GLYR1 GNA11 GNAO1 GNAZ GNE GNL3L GOPC GORASP1 GPALPP1 GPATCH4 GPATCH8 GPLD1 GPM6A GPM6B GPR153 GPR155 GPR156 GPR157 GPR161 GPR39 GPR75 GPRASP2 GPRASP3 GPRC5A GPRIN1 GPRIN2 GPT GPX3 GRAMD1B GRAMD4 GRK3 GRWD1 GTF3C1 GTF3C2 GTF3C4 GUCD1 GVQW3 GYS1 H2AC11 H2AX H2BC15 H3C2 H3C6 H4C16 H4C8 H6PD HACD3 HAL HASPIN HCAR3 HDAC4 HDHD3 HEATR1 HEATR3 HEATR5B HECTD3 HEG1 HELLS HELQ HELZ2 HENMT1 HERC1 HERC2 HERPUD2 HES2 HEXIM1 HEXIM2 HFE HGH1 HIC1 HIF1AN HIPK2 HIVEP1 HLA-DMB HLA-DQA1 HLCS HLTF HMCN1 HNRNPAB HNRNPM HOMEZ HOXA13 HOXA6 HOXA7 HOXB13 HOXB4 HOXC4 HPDL HPS6 HR HRH1 HS6ST1 HSD17B1 HSPA12A HSPA1L HSPA2 HSPA4 HTATSF1 HTRA2 HYAL1 IBA57 ICE1 ICMT ICOSLG ID1 IDO1 IFI44L IFIT3 IFIT5 IFITM5 IFNAR1 IFNE IFNGR1 IFT172 IFT54 IFT56 IFT70A IFT80 IFT81 IGF1R IGF2BP1 IGF2BP3 IGF2R IGSF10 IGSF3 IGSF9 IKBKE IKZF2 IKZF3 IL17RA IL17RD IL1R1 IL3RA IL4R IMP3 IMPA2 INAVA INCA1 INKA1 INO80 INPP5B INPP5J INSR INTS5 INTS7 INTS8 INTS9 IP6K1 IPO13 IPO9 IQANK1 IQCC IQCE IQCH IQCN IQGAP2 IQSEC1 IRAK1BP1 IRAK3 IREB2 IRF2BP1 IRS1 ISG20L2 ITIH6 ITPKB ITPR2 ITPRIPL2 JAGN1 JARID2 JMJD4 JPH2 JPH3 JRKL KANK2 KANSL1 KAT14 KATNAL2 KATNIP KBTBD4 KBTBD7 KCNA7 KCNAB3 KCNH3 KCNIP2 KCNJ10 KCNJ15 KCNJ2 KCNK2 KCNMB3 KCTD1 KCTD11 KCTD2 KCTD20 KCTD21 KDM2A KDM3B KDM4B KDM5A KDM8 KHDC1 KHNYN KIAA0040 KIAA0232 KIAA0586 KIAA1217 KIAA1549 KIAA1614 KIAA1755 KICS2 KIDINS220 KIF11 KIF13B KIF16B KIF18B KIF1C KIF24 KIF3B KIF4A KIFBP KIRREL1 KITLG KLHL13 KLHL18 KLHL22 KLHL26 KLHL27 KLHL9 KLLN KMT2A KMT2B KMT2D KMT2E KNOP1 KRABD2 KRI1 KRT80 KRT86 L3MBTL2 L3MBTL3 LANCL2 LAPTM5 LARP1 LARP4B LARS2 LASP1NB LBHD1 LCMT2 LDHAL6A LDHC LDLRAD3 LDLRAP1 LENG9 LGALS2 LHX4 LIPT2 LMAN2L LMF1 LMLN LMNB2 LMTK1 LMX1B LOC102724023 LOXL3 LOXL4 LPCAT3 LRFN1 LRFN3 LRG1 LRGUK LRIG3 LRP2 LRP4 LRRC14 LRRC20 LRRC3 LRRC56 LRRC8D LRRC8E LRRK1 LRRK2 LRRN2 LRTOMT LSG1 LTBP1 LTO1 LUZP1 LYPD5 LYSMD4 MAEA MAGEF1 MAGI2 MAML3 MAN1C1 MANEAL MANSC1 MAP1A MAP2K6 MAP3K1 MAP3K14 MAPK7 MAPRE2 MARK2 MARS2 MARVELD3 MASP2 MAST3 MAT2A MAVS MBLAC2 MBP MBTD1 MBTPS1 MCAM MCAT MCIDAS MCL1 MCM10 MCM2 MCM3 MCM3AP MCM4 MCM6 MCM7 MCM9 MDN1 MECOM MED1 MED18 MED22 MED29 MEGF8 MEGF9 MEIS2 MEPCE MEST METAP1D METTL16 METTL18 METTL8 MEX3A MFAP1 MFAP3 MFAP4 MFN1 MGA MGAT2 MGAT5 MGME1 MIEF1 MIEF2 MINDY1 MIOS MIPEP MKI67 MKKS MLH3 MLLT1 MLLT11 MLXIP MLYCD MMACHC MMP15 MOB3A MOCS3 MON1A MORC2 MORN1 MPHOSPH8 MPP2 MR1 MRAS MRM1 MRM2 MRM3 MRPL15 MRPL53 MRPS17 MRPS18C MRTFA MRTFB MSH2 MSH6 MSRB1 MT-ATP6 MT-ATP8 MT-CO1 MT-CO2 MT-CO3 MT-CYB MT-ND1 MT-ND2 MT-ND3 MT-ND5 MT-ND6 MTBP MTCL1 MTCL2 MTERF2 MTERF4 MTFMT MTHFD1 MTHFR MTMR1 MTNAP1 MTRES1 MTREX MTRFR MTUS1 MUC16 MUC6 MUL1 MVB12B MX1 MX2 MYB MYBPHL MYCBP2 MYD88 MYH10 MYH11 MYL5 MYLK4 MYO10 MYO1E MYO1F MYO9A MYOM1 MYORG MYOT MYRF NAA40 NAA60 NABP1 NACC1 NACC2 NADK NAE1 NANOS1 NATD1 NBPF3 NCAPD2 NCAPG NCBP1 NCBP3 NCOA1 NCOA5 NCOA7 NCR3LG1 NDST1 NECTIN1 NEIL1 NEK8 NEK9 NELL2 NEMF NEO1 NES NFAT5 NFATC2IP NFATC3 NFE2 NFX1 NHLH1 NHLRC1 NHSL2 NIF3L1 NIPAL2 NIPAL3 NKAPD1 NKD1 NLGN2 NLRX1 NMNAT1 NNT NOL11 NOL9 NOLC1 NOP14 NOP56 NOP9 NOTCH3 NPAT NPBWR1 NPL NPR3 NR5A2 NRDE2 NREP NRIP1 NRSN2 NSD1 NT5DC2 NTN3 NTN4 NTN5 NTNG2 NUAK1 NUCLEOLIN NUDCD3 NUP133 NUP155 NUP160 NUP210 NUP214 NUP42 NUP62 NUP88 NUP98 NUTM2A NUTM2D OAS2 OAS3 OBSCN OBSL1 OGFOD1 OGG1 OLFML2B OMA1 OPA3 OPLAH OPRL1 ORAI2 OSGEPL1 OTUB2 OXSM P2RX6 P3H2 PABIR1 PAFAH2 PAIP2B PALB2 PAPLN PAQR4 PAQR8 PARP1 PARP4 PARP8 PARP9 PARS2 PASK PATZ1 PAX8 PAXIP1 PBX1 PCDH12 PCDHB11 PCDHB13 PCDHGB2 PCDHGB7 PCDHGC3 PCM1 PCMTD2 PCNT PCYOX1 PCYOX1L PDCD11 PDE11A PDF PDK2 PDK3 PDPK1 PDPR PDZD2 PEAK1 PEAK3 PECAM1 PELI3 PEX1 PEX11A PEX26 PEX3 PEX6 PFAS PFKFB3 PGBD2 PGBD4 PGLYRP1 PGPEP1 PHAF1 PHF12 PHF14 PHF20 PHF23 PHLDB1 PHLPP1 PHOSPHO2 PIGM PIGO PIGV PIH1D2 PIK3AP1 PIK3CD PIK3R4 PILRA PILRB PIP4K2B PIP5K1C PITPNA PITX3 PKD2 PKDREJ PLA2R1 PLAC9 PLAGL2 PLCL1 PLCL2 PLCXD1 PLD1 PLEKHA2 PLEKHA6 PLEKHA7 PLEKHG2 PLEKHG4 PLEKHM3 PLIN3 PLIN4 PLK2 PLOD2 PLPP6 PLSCR4 PLXDC1 PLXNA1 PLXND1 PMS1 PMS2 POFUT1 POFUT4 POGK POGLUT1 POLA1 POLD3 POLE POLH POLI POLM POLR1A POLR1B POLR1G POLR2A POLR2D POLR2J3 POLR3A POLR3B POLR3C POLR3H POM121 POM121C POMK POMT2 POP1 POPDC1 PPARA PPARGC1B PPL PPP1R10 PPP1R12B PPP1R13B PPP1R3B PPP1R3D PPP1R3F PPP1R3G PPP6R3 PRDM11 PRDM2 PRICKLE2 PRIM1 PRKAB1 PRKAR2B PRKDC PRMT6 PRMT7 PROB1 PRORP PROSER3 PRPF4 PRR14L PRR3 PRR5L PRRC2B PRRG4 PRRT2 PRRT3 PRSS27 PRXL2A PRXL2B PSD4 PSEN1 PSEN2 PSKH1 PSME3 PSPC1 PSPN PTCD2 PTCH1 PTDSS1 PTGFRN PTGR3 PTPN13 PTPN14 PTPN21 PTPRB PTPRU PUDP PURB PUS7 PXMP4 PYCR3 PYGM PYGO2 QRICH2 RAB11FIP3 RAB15 RAB35 RAB36 RAB40B RAB42 RABGAP1 RABL2A RABL2B RAD50 RAD51D RAG1 RALGAPA2 RANBP10 RANBP6 RAPGEF2 RAPGEF5 RAPGEFL1 RARRES1 RARRES2 RASSF6 RBAK RBBP4 RBBP9 RBFOX2 RBL1 RBM12B RBM15B RBM20 RBM23 RBM45 RBP2 RCC2 RDH10 RDH13 RECQL5 RERE RETREG3 REXO4 RFT1 RFWD3 RFX5 RFXAP RGL1 RGL4 RGP1 RHBDF2 RHD RHOBTB1 RHOBTB2 RHPN2 RIBC2 RIC8A RIC8B RIMBP3 RIN2 RIOX1 RIPK1 RIPK4 RMDN2 RMND5B RNF121 RNF122 RNF125 RNF157 RNF169 RNF170 RNF207 RNF213 RNF24 RNF26 RNF32 RNF40 RNPC3 RORB RP1L1 RPA1 RPL7L1 RPRD2 RPS6KA5 RPUSD2 RRAGB RRM2 RRP1B RRS1 RSPH1 RTF1 RTL10 RTL5 RTL6 RTN4IP1 RTN4RL1 RTP4 RUNDC1 RXRA S100A8 S100A9 S1PR3 S1PR5 SAA2 SACK1A SACK1H SALL2 SAMD15 SAMD9 SAMD9L SAMHD1 SAP130 SARM1 SASH1 SBK1 SCAMP4 SCARA3 SCN4B SCNN1A SCO1 SCUBE3 SCYL3 SDC3 SECTM1 SELENBP1 SELENON SELENOP SEMA4C SEMA4D SEMA4G SENP8 SEPHS2 SERHL2 SERPINB3 SERPINB4 SERPINF1 SERTAD4 SETD1A SETD1B SETMAR SETX SEZ6 SF3B3 SF3B4 SFPQ SFRP1 SFXN2 SFXN5 SGK1 SH3BP5L SH3PXD2B SH3TC2 SHC3 SHF SHISA2 SHMT1 SHOC1 SHPRH SHROOM3 SIK2 SIMC1 SIN3A SIPA1L3 SIRT3 SIRT4 SIX2 SIX5 SKI SKOR1 SKP2 SLC12A6 SLC12A7 SLC12A9 SLC16A13 SLC19A1 SLC1A3 SLC22A23 SLC24A1 SLC25A13 SLC25A18 SLC25A19 SLC25A23 SLC25A42 SLC25A45 SLC26A1 SLC27A2 SLC27A3 SLC27A4 SLC29A3 SLC2A11 SLC2A12 SLC30A4 SLC34A3 SLC35A4 SLC35B4 SLC35C1 SLC35E3 SLC35F6 SLC35G6 SLC36A1 SLC37A1 SLC38A10 SLC38A7 SLC38A9 SLC39A1 SLC39A11 SLC39A8 SLC43A3 SLC44A3 SLC45A3 SLC45A4 SLC4A2 SLC52A3 SLC5A6 SLC60A2 SLC61A1 SLC6A11 SLC7A1 SLC7A6 SLC9A3 SLC9A8 SLC9D1 SLFN12L SLFN5 SLFNL1 SLITRK6 SMAD6 SMAP2 SMARCA1 SMARCC1 SMC1A SMC1B SMC3 SMCHD1 SMCR8 SMG6 SMG8 SMIM10L2A SMIM5 SMUG1 SNAI3 SNAPC4 SNCAIP SNN SNPH SNX1 SNX19 SNX29 SNX30 SNX4 SOCS7 SOS1 SOS2 SOX10 SOX12 SOX18 SOX4 SOX7 SPACA6 SPATA24 SPATA25 SPATA2L SPATA31H1 SPEN SPHK2 SPIRE2 SPMIP1 SPMIP4 SPR SPRN SPRTN SPRYD4 SPTAN1 SPTB SPTBN5 SPTLC3 SRCAP SRCIN1 SRR SRRD SRSF10 SRSF3 SSBP3 SSC4D SSC5D SSH1 ST3GAL1 ST3GAL2 ST3GAL5 ST6GALNAC2 STAG3 STARD13 STARD7 STARD9 STAT6 STEAP3 STEAP4 STKLD1 STOX1 STPG3 STS STXBP5L SUFU SUGP1 SULF2 SULT1A2 SUOX SUPT16H SUPT6H SURF6 SUSD6 SVIL SWSAP1 SYNE2 SYNM SYNPO SYNRG SYT12 SYT15 SYT2 SYTL2 TAB1 TADA2A TAF15 TAF2 TANGO6 TAOK2 TARBP1 TAS1R3 TBC1D10C TBC1D13 TBC1D16 TBC1D4 TBCC TBCCD1 TBL1X TBL2 TCAF2 TCEANC2 TCF19 TCFL5 TCTA TCTN1 TCTN2 TEAD2 TEAD4 TECPR2 TEFM TEKTIP1 TENM3 TEPSIN TERF2 TET2 TEX2 TEX22 TEX261 TEX264 TFCP2 TFDP2 TFIP11 TGFB2 TGFB3 TGFBRAP1 TGIF2 TGS1 THADA THAP11 THAP7 THEM4 THEM5 THEM6 THRAP3 THRB THTPA TIAM1 TIGD2 TIGD5 TIRAP TJP3 TK2 TLCD2 TLL1 TLN2 TLR3 TM7SF3 TM9SF2 TMC5 TMCO6 TMEM102 TMEM115 TMEM127 TMEM131L TMEM140 TMEM170B TMEM171 TMEM177 TMEM185B TMEM186 TMEM187 TMEM201 TMEM203 TMEM229B TMEM250 TMEM255A TMEM266 TMEM37 TMEM38A TMEM67 TMEM79 TMEM80 TMEM86A TMEM97 TMOD2 TMPRSS9 TMT1A TMT1B TMTC4 TNFRSF10A TNFRSF10D TNFRSF11A TNFSF10 TNFSF13 TNIP3 TNK1 TNK2 TNRC6B TNS1 TNS3 TNS4 TOB2 TOE1 TOM1L2 TOMM40L TONSL TOP3A TOPORS TOR1A TOR1B TP53 TP53INP1 TP73 TPCN2 TPR TPRG1 TRAM2 TRANK1 TRERF1 TRIB2 TRIM14 TRIM17 TRIM2 TRIM21 TRIM26 TRIM27 TRIM32 TRIM44 TRIM46 TRIM56 TRIM62 TRIM66 TRIP11 TRMT10C TRMT2B TRMT44 TRMT5 TRMT61B TSEN2 TSGA10 TSHZ1 TSHZ2 TSKU TSNAXIP1 TSPYL1 TSPYL4 TSSK4 TSSK6 TST TSTD2 TTC12 TTC13 TTC21B TTC34 TTI1 TTLL11 TTLL12 TTN TTPA TTPAL TTYH3 TUBA3D TUBA4A TUBA8 TUBB1 TUBB4B TUBD1 TWNK TXK TXNDC16 TXNIP TYSND1 TYW1 TYW2 UBAP1L UBE3B UBE3C UBIAD1 UBN1 UBR5 UBR7 UBXN7 UCK2 UCP3 UFSP1 UGT3A2 UHRF1 ULK2 UMPS UNC119B UNG UPF1 UPK3B URB2 USF3 USH1G USP22 USP27X USP28 USP32 USP33 USP34 USP37 USP42 USP8 UTP14A UTP20 UTP3 UTP4 VANGL1 VANGL2 VASH1 VAV3 VDR VIRMA VMAC VPS13B VPS13C VPS18 VPS37B VPS41 VSIG10 VWA5A WAPL WAS WASHC5 WBP1L WBP2NL WDCP WDHD1 WDR12 WDR3 WDR31 WDR4 WDR5B WDR76 WDR81 WDR82 WDR88 WLS WNT2B WNT5A XPC XPO5 XPR1 XRCC2 XRN2 XXYLT1 XYLB YLPM1 ZBED1 ZBED3 ZBED4 ZBED8 ZBED8L ZBTB12 ZBTB24 ZBTB39 ZBTB4 ZBTB42 ZBTB45 ZBTB47 ZC3H10 ZC3H12D ZC3H13 ZC3H4 ZC3H8 ZC3HAV1L ZCCHC3 ZDHHC14 ZDHHC5 ZFHX2 ZFP41 ZFP62 ZFP69 ZFP90 ZFTA ZHX3 ZKSCAN1 ZKSCAN2 ZKSCAN3 ZKSCAN4 ZKSCAN5 ZMYM1 ZMYM4 ZMYND10 ZMYND8 ZNF106 ZNF112 ZNF117 ZNF12 ZNF132 ZNF141 ZNF142 ZNF154 ZNF155 ZNF16 ZNF169 ZNF17 ZNF174 ZNF175 ZNF180 ZNF181 ZNF189 ZNF19 ZNF200 ZNF202 ZNF211 ZNF213 ZNF214 ZNF221 ZNF225 ZNF232 ZNF233 ZNF234 ZNF239 ZNF250 ZNF264 ZNF268 ZNF275 ZNF283 ZNF292 ZNF3 ZNF302 ZNF311 ZNF317 ZNF318 ZNF319 ZNF322 ZNF324 ZNF324B ZNF335 ZNF337 ZNF33B ZNF34 ZNF346 ZNF362 ZNF37A ZNF395 ZNF396 ZNF398 ZNF407 ZNF408 ZNF41 ZNF416 ZNF417 ZNF426 ZNF440 ZNF445 ZNF446 ZNF45 ZNF467 ZNF469 ZNF48 ZNF485 ZNF488 ZNF497 ZNF500 ZNF503 ZNF507 ZNF510 ZNF512B ZNF514 ZNF517 ZNF519 ZNF526 ZNF530 ZNF543 ZNF546 ZNF551 ZNF552 ZNF557 ZNF562 ZNF572 ZNF574 ZNF584 ZNF587 ZNF587B ZNF594 ZNF599 ZNF605 ZNF618 ZNF619 ZNF623 ZNF629 ZNF641 ZNF646 ZNF654 ZNF655 ZNF658 ZNF669 ZNF671 ZNF687 ZNF689 ZNF691 ZNF696 ZNF699 ZNF7 ZNF70 ZNF704 ZNF713 ZNF74 ZNF740 ZNF747 ZNF75A ZNF75D ZNF764 ZNF774 ZNF776 ZNF778 ZNF780A ZNF780B ZNF782 ZNF783 ZNF784 ZNF786 ZNF789 ZNF79 ZNF791 ZNF792 ZNF8 ZNF805 ZNF821 ZNF837 ZNF839 ZNF84 ZNF845 ZNF846 ZNF862 ZNF891 ZNFX1 ZSCAN2 ZSCAN20 ZSCAN21 ZSCAN22 ZSCAN25 ZSCAN29 ZSCAN31 ZSWIM1 ZSWIM3 ZSWIM4 ZSWIM5 ZSWIM9
